Paper: PMC3836022
Gene lists read by software from the paper's tables and supplementary files (Rummagene). Names were converted to human gene symbols, whatever the organism studied; row order is not kept.

Column: fncel-07-00227.nxml--Receptor_Subtype
Caption: P**2**  Agonists and antagonists for the different P2X receptor subtypesP2X1P2X2P2X3P2X4P2X5P2X6P2X7
Genes (7): P2RX1, P2RX2, P2RX3, P2RX4, P2RX5, P2RX6, P2RX7
